Paper: PMC9482765
Source: Rummagene, which extracts columns of genes from supplementary tables. Genes are given as human symbols even where the study used another organism, and not in the table's order.

Column: peerj-10-14033-s003.xls-annotation_of_probes-gene_symbol; peerj-10-14033-s003.xls-orginaized_data-gene_symbol
Caption: showed that there are no significant difference (adj.P.Value > 0.05) between these two groups (**Excel S1**)  There are no significant genes between normal tissues of CaOx patients and plaque tissues of CaOx patients  Click here for additional data file
Genes (33): SYNDIG1, SLPI, RERGL, MUC4, RANBP3L, CAMK1G, PTGS1, GLS, GPX3, TFPI2, HSD11B1, SERPINA1, MMD, SLC12A1, SPP1, LCN2, DPP4, TNFRSF11B, ACTG2, LOXL4, KCNJ16, AKR1B1, SLITRK6, GCNT3, TTR, FAM20A, LPAR3, SLC14A2, IL11, SCGB1D2, MMP7, KCNJ1, LAMC2
